Paper: PMC5004269
Gene lists read by software from the paper's tables and supplementary files (Rummagene). Names were converted to human gene symbols, whatever the organism studied; row order is not kept.

Column: 12885_2016_2720_MOESM3_ESM.xlsx-Table_S8-Unnamed_2
Genes (8): EGFR, ERBB4, FGFR3, KRAS, MET, SMAD4, STK11, TP53

Column: 12885_2016_2720_MOESM4_ESM.xlsx-Table_S9-Gene_name
Genes (623): ABCB1, ABCC2, ABL1, ABL2, ACVR1B, ACVR2A, ADAMTS20, ADGRA2, ADGRB3, ADGRL3, AFF1, AFF3, AIP, AKAP9, AKT1, AKT2, AKT3, ALB, ALK, AMER1, AMPH, ANTXR1, ANTXR2, APC, AR, ARID1A, ARID2, ARNT, ASCC1, ASXL1, ATF1, ATM, ATP4A, ATP6V0D2, ATR, ATRX, AURKA, AURKB, AURKC, AXIN1, AXIN2, AXL, BAP1, BARD1, BAX, BAZ2B, BCL10, BCL11A, BCL11B, BCL2, BCL2L1, BCL2L2, BCL3, BCL6, BCL9, BCOR, BCR, BIRC2, BIRC3, BIRC5, BLM, BLNK, BMPR1A, BRAF, BRCA1, BRCA2, BRD3, BRIP1, BTK, BUB1B, CARD11, CASP8, CBFB, CBL, CBLB, CBLC, CCDC178, CCND1, CCND2, CCNE1, CD79A, CD79B, CD96, CDA, CDC27, CDC73, CDH1, CDH11, CDH2, CDH20, CDH5, CDK12, CDK4, CDK6, CDK8, CDKN1B, CDKN2A, CDKN2B, CDKN2C, CEBPA, CHD7, CHEK1, CHEK2, CHIC2, CIC, CILK1, CKS1B, CMPK1, COL1A1, CRBN, CREB1, CREBBP, CRKL, CRLF2, CRTC1, CSF1R, CSMD3, CTNNA1, CTNNB1, CUBN, CYLD, CYP19A1, CYP21A2, CYP2A6, CYP2B6, CYP2C19, CYP2C9, CYP2D6, DAXX, DCC, DDB2, DDIT3, DDR1, DDR2, DDX3X, DEK, DICER1, DIS3L2, DKC1, DMD, DNMT3A, DPYD, DSE, DST, ECT2L, EGFR, EHBP1, ELMO1, EML4, EP300, EP400, EPCAM, EPHA3, EPHA5, EPHA7, EPHB1, EPHB2, EPHB4, EPHB6, ERBB2, ERBB3, ERBB4, ERCC1, ERCC2, ERCC3, ERCC4, ERCC5, ERCC6, ERG, ERRFI1, ESCO2, ESR1, ESR2, ETS1, ETV1, ETV4, EXOC2, EXT1, EXT2, EZH2, FAH, FANCA, FANCB, FANCC, FANCD2, FANCE, FANCF, FANCG, FANCI, FANCL, FANCM, FAS, FAT3, FBXO11, FBXO32, FBXW7, FGFR1, FGFR2, FGFR3, FGFR4, FH, FLCN, FLI1, FLT1, FLT3, FLT4, FN1, FOXL2, FOXO1, FOXO3, FOXP1, FOXP4, FSTL5, FUBP1, FZD3, FZR1, G6PD, GABRA6, GALNT12, GALNT17, GATA1, GATA2, GATA3, GDNF, GLI1, GLI3, GLMN, GNA11, GNAQ, GNAS, GPC3, GPC6, GPR78, GRIN2A, GRM8, GSTP1, GUCY1A2, GXYLT1, H3-3A, H3C2, HCAR1, HFE, HIF1A, HLF, HNF1A, HOOK3, HRAS, HSP90AA1, HSP90AB1, HSPH1, IDH1, IDH2, IGF1R, IGF2, IGF2R, IGSF10, IKBKB, IKBKE, IKZF1, IKZF4, IL2, IL21R, IL2RA, IL2RB, IL2RG, IL6ST, IL7R, ING4, INPP4B, IRAK4, IRF4, IRS2, ITCH, ITGA10, ITGA9, ITGB2, ITGB3, JAK1, JAK2, JAK3, JUN, KAT6A, KAT6B, KDM4B, KDM5C, KDM6A, KDR, KEAP1, KIF1B, KIT, KLF6, KLHDC8B, KMT2A, KMT2C, KMT2D, KNL1, KRAS, KREMEN1, LAMA2, LAMP1, LCK, LIFR, LIG4, LPAR2, LPP, LRP1B, LRRK2, LTF, LTK, LYST, MAF, MAFB, MAGEA1, MAGI1, MALT1, MAML2, MAP2K1, MAP2K2, MAP2K4, MAP3K1, MAP3K7, MAP4K3, MAP7, MAPK1, MAPK8, MARK1, MARK4, MAS1L, MAX, MBD1, MC1R, MCL1, MDM2, MDM4, MED12, MED13, MEN1, MET, MIER3, MITF, MLH1, MLH3, MLLT10, MMP2, MN1, MPL, MRE11, MSH2, MSH3, MSH6, MSMB, MSR1, MST1R, MTAP, MTOR, MTR, MTRR, MUC1, MUC16, MUTYH, MYB, MYC, MYCL, MYCN, MYD88, MYH11, MYH9, MYO1B, NBN, NCOA1, NCOA2, NCOA4, NCOR1, NDUFA13, NEK2, NELL2, NF1, NF2, NFE2L2, NFIC, NFKB1, NFKB2, NFKBIA, NIN, NIPA2, NKX2-1, NKX3-1, NLRP1, NOTCH1, NOTCH2, NOTCH4, NPM1, NRAS, NRCAM, NSD1, NSD2, NTRK1, NTRK3, NUMA1, NUP214, NUP98, OR5L1, OTOP1, PAK3, PALB2, PALLD, PARP1, PAX3, PAX5, PAX7, PAX8, PBRM1, PBX1, PCGF2, PDE11A, PDE4DIP, PDGFB, PDGFRA, PDGFRB, PDZRN3, PER1, PGAP3, PHF6, PHOX2B, PIK3C2B, PIK3CA, PIK3CB, PIK3CD, PIK3CG, PIK3R1, PIK3R2, PIM1, PKHD1, PLAG1, PLCG1, PLEKHG5, PML, PMS1, PMS2, POLD1, POLE, POLH, POT1, POU5F1, POU6F2, PPARG, PPM1L, PPP2R1A, PRDM1, PRKAR1A, PRKDC, PSIP1, PSMB1, PSMB2, PSMB5, PSMD1, PSMD2, PTCH1, PTCH2, PTEN, PTGFR, PTGS2, PTPN11, PTPN12, PTPRD, PTPRT, RAC1, RAD50, RAD51B, RAD51C, RAD51D, RAF1, RALGDS, RARA, RARB, RARG, RB1, RECQL4, REL, RET, RHBDF2, RHOH, RNASEL, RNF2, RNF213, ROS1, RPS6KA2, RPS6KB1, RRM1, RSPO1, RTEL1, RUNX1, RUNX1T1, RXRA, RXRB, RXRG, S1PR2, SAMD9, SAMD9L, SBDS, SCN11A, SDHA, SDHAF2, SDHB, SDHC, SDHD, SEPTIN9, SETD2, SF3B1, SGK1, SH2D1A, SHH, SHOC2, SLC22A1, SLC22A2, SLC31A1, SLC34A2, SLC45A3, SLC7A8, SLC9A9, SLCO1B1, SLX4, SMAD2, SMAD4, SMARCA4, SMARCB1, SMO, SMUG1, SNCAIP, SOCS1, SOS1, SOX11, SOX2, SPEG, SPOP, SPRED1, SRC, SSTR1, SSX1, STK11, STK36, SUFU, SYK, SYNE1, SYNE3, TAF1, TAF1L, TAL1, TAS2R38, TBX20, TBX22, TCERG1, TCF12, TCF3, TCF7L1, TCF7L2, TCL1A, TENT5C, TERT, TET1, TET2, TFE3, TFG, TGFBR1, TGFBR2, TGM7, THBS1, THSD7B, TIMP3, TINF2, TLR4, TLX1, TMC6, TMC8, TMEM127, TNFAIP3, TNFRSF14, TNK2, TOP1, TP53, TPR, TRAF5, TRIM24, TRIM33, TRIO, TRIP11, TRRAP, TSC1, TSC2, TSHR, TYK2, U2AF1, UBR3, UBR5, UGT1A1, UROD, USP16, USP25, USP9X, VHL, WAS, WEE1, WNK2, WRN, WT1, WWP1, XPA, XPC, XPO1, XRCC2, XRCC3, YES1, ZBED4, ZFHX3, ZIC3, ZMYM3, ZNF2, ZNF226, ZNF384, ZNF473, ZNF521, ZNF595, ZRSR2
